Paper: PMC9597470 (part 1 of 11)
Gene lists read by software from the paper's tables and supplementary files (Rummagene). Names were converted to human gene symbols, whatever the organism studied; row order is not kept.

Column: Table_4.XLSX-ASD-related_risk-Unnamed_1
Caption: (Voineagu et al., 2011; Werling et al., 2016; Figure 2A, Supplementary Figure 3, and **Supplementary Table 4**)  Click here for additional data file
Genes (9): ABAT, ACSL4, ALDH1A3, ALS2, CACHD1, CHD8, DYNLT5, H2BC5, POPDC3

Column: Table_4.XLSX-ASD-related_risk-Unnamed_2
Caption: (Voineagu et al., 2011; Werling et al., 2016; Figure 2A, Supplementary Figure 3, and **Supplementary Table 4**)  Click here for additional data file
Genes (9): ABCA10, ADSL, AK4, ANK3, ASB13, CYB561, DYRK1A, GADD45G, PLXND1

Column: Table_4.XLSX-ASD-related_risk-Unnamed_3
Caption: (Voineagu et al., 2011; Werling et al., 2016; Figure 2A, Supplementary Figure 3, and **Supplementary Table 4**)  Click here for additional data file
Genes (9): ACE, AFF2, ANK2, AP1S2, ARHGAP33, DTNA, GFRA2, LEPROT, RAB11FIP5

Column: Table_4.XLSX-ASD-related_risk-Unnamed_4
Caption: (Voineagu et al., 2011; Werling et al., 2016; Figure 2A, Supplementary Figure 3, and **Supplementary Table 4**)  Click here for additional data file
Genes (9): ACHE, ACTL6B, AGTR2, ARNT2, BAG3, CREBBP, ENO2, GRIN2B, ICAM2

Column: Table_4.XLSX-ASD-related_risk-Unnamed_5
Caption: (Voineagu et al., 2011; Werling et al., 2016; Figure 2A, Supplementary Figure 3, and **Supplementary Table 4**)  Click here for additional data file
Genes (9): ADA, AHI1, ATP1A3, ATP1B1, DSCAM, MSN, NFIA, STRBP, TSPOAP1

Column: Table_4.XLSX-ASD-related_risk-Unnamed_6
Caption: (Voineagu et al., 2011; Werling et al., 2016; Figure 2A, Supplementary Figure 3, and **Supplementary Table 4**)  Click here for additional data file
Genes (9): ADCY5, ALDH5A1, ATRX, CHD2, GNA13, MYCBP2, SFMBT2, SLC33A2, ZNF365

Column: Table_4.XLSX-ASD-related_risk-Unnamed_7
Caption: (Voineagu et al., 2011; Werling et al., 2016; Figure 2A, Supplementary Figure 3, and **Supplementary Table 4**)  Click here for additional data file
Genes (9): ADK, ALDH7A1, ARID1B, CADPS2, GYPC, PITPNC1, STX3, SYT13, TMEM132A

Column: Table_4.XLSX-ASD-related_risk-Unnamed_8
Caption: (Voineagu et al., 2011; Werling et al., 2016; Figure 2A, Supplementary Figure 3, and **Supplementary Table 4**)  Click here for additional data file
Genes (9): ADNP, ARHGEF6, ATP6V1C1, CABLES2, CACNA1G, CAMK2A, FGF2, KDM6B, SLC2A5

Column: Table_4.XLSX-ASD-related_risk-Unnamed_9
Caption: (Voineagu et al., 2011; Werling et al., 2016; Figure 2A, Supplementary Figure 3, and **Supplementary Table 4**)  Click here for additional data file
Genes (9): ADNP, ADORA2A, ARID1B, CAMK2B, FAM111A, HSPB1, RHBDD2, SH3GL2, VPS41

Column: Table_4.XLSX-ASD-related_risk-Unnamed_10
Caption: (Voineagu et al., 2011; Werling et al., 2016; Figure 2A, Supplementary Figure 3, and **Supplementary Table 4**)  Click here for additional data file
Genes (9): ADRB2, ARHGAP44, ARX, CAMSAP2, ESRRG, MED13L, SERPINB6, SSBP3, ZFP36L1

Column: Table_4.XLSX-ASD-related_risk-Unnamed_11
Caption: (Voineagu et al., 2011; Werling et al., 2016; Figure 2A, Supplementary Figure 3, and **Supplementary Table 4**)  Click here for additional data file
Genes (9): ADSL, ASMT, CDK13, COX7A1, GAS7, INPP4B, PTPRZ1, SCN2A, TSEN34

Column: Table_4.XLSX-ASD-related_risk-Unnamed_12
Caption: (Voineagu et al., 2011; Werling et al., 2016; Figure 2A, Supplementary Figure 3, and **Supplementary Table 4**)  Click here for additional data file
Genes (9): AFF2, ATP13A4, CDKN1B, EEF1A2, IER3, PIGQ, RPL14, TNNT2, WDFY3

Column: Table_4.XLSX-ASD-related_risk-Unnamed_13
Caption: (Voineagu et al., 2011; Werling et al., 2016; Figure 2A, Supplementary Figure 3, and **Supplementary Table 4**)  Click here for additional data file
Genes (9): AGAP1, ANKRD11, ATRX, CADPS, CD99, CELF4, DCTN1, KLF15, SYN1

Column: Table_4.XLSX-ASD-related_risk-Unnamed_14
Caption: (Voineagu et al., 2011; Werling et al., 2016; Figure 2A, Supplementary Figure 3, and **Supplementary Table 4**)  Click here for additional data file
Genes (9): AGBL4, AUTS2, CDKL5, CEP290, DIP2A, DLK2, GRAMD2B, KIF17, PLOD1

Column: Table_4.XLSX-ASD-related_risk-Unnamed_15
Caption: (Voineagu et al., 2011; Werling et al., 2016; Figure 2A, Supplementary Figure 3, and **Supplementary Table 4**)  Click here for additional data file
Genes (9): AGMO, AVPR1A, CHKB, CPLX2, DLGAP2, NCKAP1, NEK6, PDK4, SPAG9

Column: Table_4.XLSX-ASD-related_risk-Unnamed_16
Caption: (Voineagu et al., 2011; Werling et al., 2016; Figure 2A, Supplementary Figure 3, and **Supplementary Table 4**)  Click here for additional data file
Genes (9): AGTR2, BCL2, CELSR3, CHGA, CNOT3, MSI2, TNFRSF1A, TNRC6B, WDR54

Column: Table_4.XLSX-ASD-related_risk-Unnamed_17
Caption: (Voineagu et al., 2011; Werling et al., 2016; Figure 2A, Supplementary Figure 3, and **Supplementary Table 4**)  Click here for additional data file
Genes (9): AHDC1, BDNF, CTCF, F12, NFIX, PHF2, PLOD2, RHBDF2, STAMBPL1

Column: Table_4.XLSX-ASD-related_risk-Unnamed_18
Caption: (Voineagu et al., 2011; Werling et al., 2016; Figure 2A, Supplementary Figure 3, and **Supplementary Table 4**)  Click here for additional data file
Genes (9): AHI1, BRAF, CTNNB1, INA, P4HA1, PKD1, RALGPS1, TUBB2B, WAC

Column: Table_4.XLSX-ASD-related_risk-Unnamed_19
Caption: (Voineagu et al., 2011; Werling et al., 2016; Figure 2A, Supplementary Figure 3, and **Supplementary Table 4**)  Click here for additional data file
Genes (9): AKAP9, ANOS1, C4B, CIRBP, CTTNBP2, KDM5B, RHOBTB2, RPN2, SHROOM2

Column: Table_4.XLSX-ASD-related_risk-Unnamed_20
Caption: (Voineagu et al., 2011; Werling et al., 2016; Figure 2A, Supplementary Figure 3, and **Supplementary Table 4**)  Click here for additional data file
Genes (9): ALDH5A1, CACNA1C, CUX2, GLS2, HEATR5B, JADE1, PALLD, PLSCR4, POGZ

Column: Table_4.XLSX-ASD-related_risk-Unnamed_21
Caption: (Voineagu et al., 2011; Werling et al., 2016; Figure 2A, Supplementary Figure 3, and **Supplementary Table 4**)  Click here for additional data file
Genes (9): ALG6, CABP1, CACNA1E, CXCR3, RALGDS, STXBP1, TBL1X, TBR1, UBE3C

Column: Table_4.XLSX-ASD-related_risk-Unnamed_22
Caption: (Voineagu et al., 2011; Werling et al., 2016; Figure 2A, Supplementary Figure 3, and **Supplementary Table 4**)  Click here for additional data file
Genes (9): AMPD1, CACNA1F, CHSY3, CYP27A1, FOXP1, HSPB1, REV3L, STAMBPL1, TGM2

Column: Table_4.XLSX-ASD-related_risk-Unnamed_23
Caption: (Voineagu et al., 2011; Werling et al., 2016; Figure 2A, Supplementary Figure 3, and **Supplementary Table 4**)  Click here for additional data file
Genes (9): ADM, AMT, CADM1, CADPS2, DIAPH3, FLRT3, GIGYF1, NIBAN2, UQCRC1

Column: Table_4.XLSX-ASD-related_risk-Unnamed_24
Caption: (Voineagu et al., 2011; Werling et al., 2016; Figure 2A, Supplementary Figure 3, and **Supplementary Table 4**)  Click here for additional data file
Genes (9): ANK2, CASK, DISC1, KATNAL2, NEFH, NISCH, PNP, RGS7, TIMP1

Column: Table_4.XLSX-ASD-related_risk-Unnamed_25
Caption: (Voineagu et al., 2011; Werling et al., 2016; Figure 2A, Supplementary Figure 3, and **Supplementary Table 4**)  Click here for additional data file
Genes (9): ADNP, ANKRD11, CDH10, HSCB, IDS, KMT2E, METRN, PIAS2, THOC5

Column: Table_4.XLSX-ASD-related_risk-Unnamed_26
Caption: (Voineagu et al., 2011; Werling et al., 2016; Figure 2A, Supplementary Figure 3, and **Supplementary Table 4**)  Click here for additional data file
Genes (9): ADORA2A, ANXA1, CDH9, ECI2, FYN, NFKBIZ, PRPF19, RIMS1, SCN4B

Column: Table_4.XLSX-ASD-related_risk-Unnamed_27
Caption: (Voineagu et al., 2011; Werling et al., 2016; Figure 2A, Supplementary Figure 3, and **Supplementary Table 4**)  Click here for additional data file
Genes (9): ALDH5A1, APBA2, CDKL5, HIVEP2, NQO1, PTPN12, SEMA4F, SLC25A27, TCF7L2

Column: Table_4.XLSX-ASD-related_risk-Unnamed_28
Caption: (Voineagu et al., 2011; Werling et al., 2016; Figure 2A, Supplementary Figure 3, and **Supplementary Table 4**)  Click here for additional data file
Genes (9): ALG6, APH1A, ASH1L, BST2, CEP290, FAM81A, PDS5B, SLC15A3, SYT7

Column: Table_4.XLSX-ASD-related_risk-Unnamed_29
Caption: (Voineagu et al., 2011; Werling et al., 2016; Figure 2A, Supplementary Figure 3, and **Supplementary Table 4**)  Click here for additional data file
Genes (9): AR, ARHGEF9, CHD7, CSRP2, DOT1L, INPPL1, LARS2, NEFH, PAK1

Column: Table_4.XLSX-ASD-related_risk-Unnamed_30
Caption: (Voineagu et al., 2011; Werling et al., 2016; Figure 2A, Supplementary Figure 3, and **Supplementary Table 4**)  Click here for additional data file
Genes (8): ARID1B, ATP6V1A, CHRNA4, CXCL16, EXTL3, SLC66A2, SPEN, TM4SF1

Column: Table_4.XLSX-ASD-related_risk-Unnamed_31
Caption: (Voineagu et al., 2011; Werling et al., 2016; Figure 2A, Supplementary Figure 3, and **Supplementary Table 4**)  Click here for additional data file
Genes (9): AKAP9, ARNT2, CHRNB2, DLG4, H2BC21, PRKCE, SERP1, SLC6A15, SRCIN1

Column: Table_4.XLSX-ASD-related_risk-Unnamed_32
Caption: (Voineagu et al., 2011; Werling et al., 2016; Figure 2A, Supplementary Figure 3, and **Supplementary Table 4**)  Click here for additional data file
Genes (9): ARX, ATP1A2, BCAN, CNTNAP2, DIP2C, DMPK, STAC2, TMEM216, TPRG1L

Column: Table_4.XLSX-ASD-related_risk-Unnamed_33
Caption: (Voineagu et al., 2011; Werling et al., 2016; Figure 2A, Supplementary Figure 3, and **Supplementary Table 4**)  Click here for additional data file
Genes (9): ANXA5, ASH1L, ATP13A2, CACHD1, COMT, DUSP22, ETS2, GPRIN1, PHLDB1

Column: Table_4.XLSX-ASD-related_risk-Unnamed_34
Caption: (Voineagu et al., 2011; Werling et al., 2016; Figure 2A, Supplementary Figure 3, and **Supplementary Table 4**)  Click here for additional data file
Genes (9): ASMT, BBS7, CREBBP, EEF1A2, KCNN3, MBD5, NCDN, NEUROD6, VAMP8

Column: Table_4.XLSX-ASD-related_risk-Unnamed_35
Caption: (Voineagu et al., 2011; Werling et al., 2016; Figure 2A, Supplementary Figure 3, and **Supplementary Table 4**)  Click here for additional data file
Genes (9): ASTN2, AVPR1A, CAMSAP3, CYFIP1, MED13, NRXN3, SDF2L1, SLC6A17, VAMP5

Column: Table_4.XLSX-ASD-related_risk-Unnamed_36
Caption: (Voineagu et al., 2011; Werling et al., 2016; Figure 2A, Supplementary Figure 3, and **Supplementary Table 4**)  Click here for additional data file
Genes (9): ASXL3, ATP2B2, CNTN4, DBH, GRAMD1B, NBEA, RHPN2, SLC29A1, TMEM150A

Column: Table_4.XLSX-ASD-related_risk-Unnamed_37
Caption: (Voineagu et al., 2011; Werling et al., 2016; Figure 2A, Supplementary Figure 3, and **Supplementary Table 4**)  Click here for additional data file
Genes (9): ATP10A, CNTN5, DCX, GPX3, ITGAV, LZTFL1, PHF20, PLXDC2, UBAP2L

Column: Table_4.XLSX-ASD-related_risk-Unnamed_38
Caption: (Voineagu et al., 2011; Werling et al., 2016; Figure 2A, Supplementary Figure 3, and **Supplementary Table 4**)  Click here for additional data file
Genes (9): ANK1, ATP1A3, CAP2, CLIC1, CNTN6, DHCR7, GAD2, PPFIA1, UBR5

Column: Table_4.XLSX-ASD-related_risk-Unnamed_39
Caption: (Voineagu et al., 2011; Werling et al., 2016; Figure 2A, Supplementary Figure 3, and **Supplementary Table 4**)  Click here for additional data file
Genes (9): ABCA5, ATP2B2, CSMD1, DISC1, ELF1, H1-2, LRRC7, MYH10, STXBP1

Column: Table_4.XLSX-ASD-related_risk-Unnamed_40
Caption: (Voineagu et al., 2011; Werling et al., 2016; Figure 2A, Supplementary Figure 3, and **Supplementary Table 4**)  Click here for additional data file
Genes (9): ATP6V0A1, ATRX, CYP11B1, DMD, FAM81A, SERTAD4, SLC9A9, STOM, SYNGAP1

Column: Table_4.XLSX-ASD-related_risk-Unnamed_41
Caption: (Voineagu et al., 2011; Werling et al., 2016; Figure 2A, Supplementary Figure 3, and **Supplementary Table 4**)  Click here for additional data file
Genes (9): ABCA1, AUTS2, DHX30, DMPK, NECAP2, SLC29A1, TRIO, TRIP12, UCHL5

Column: Table_4.XLSX-ASD-related_risk-Unnamed_42
Caption: (Voineagu et al., 2011; Werling et al., 2016; Figure 2A, Supplementary Figure 3, and **Supplementary Table 4**)  Click here for additional data file
Genes (9): AHDC1, ATP1A1, AVPR1A, CLEC16A, DEPP1, DIXDC1, DNAH5, PPP2R5D, WLS

Column: Table_4.XLSX-ASD-related_risk-Unnamed_43
Caption: (Voineagu et al., 2011; Werling et al., 2016; Figure 2A, Supplementary Figure 3, and **Supplementary Table 4**)  Click here for additional data file
Genes (9): ABCB9, BCKDK, CIC, CKMT1A, CPNE3, DRD3, DYRK1A, PHF11, RIPOR1

Column: Table_4.XLSX-ASD-related_risk-Unnamed_44
Caption: (Voineagu et al., 2011; Werling et al., 2016; Figure 2A, Supplementary Figure 3, and **Supplementary Table 4**)  Click here for additional data file
Genes (9): ADSL, BCL11A, CTNNB1, DRD4, GBP2, JADE1, PRCP, PRRT3, RTN4R

Column: Table_4.XLSX-ASD-related_risk-Unnamed_45
Caption: (Voineagu et al., 2011; Werling et al., 2016; Figure 2A, Supplementary Figure 3, and **Supplementary Table 4**)  Click here for additional data file
Genes (9): AHI1, BRAF, CPNE4, DST, EHMT1, FBLN2, INPP4A, SOX9, VAMP1

Column: Table_4.XLSX-ASD-related_risk-Unnamed_46
Caption: (Voineagu et al., 2011; Werling et al., 2016; Figure 2A, Supplementary Figure 3, and **Supplementary Table 4**)  Click here for additional data file
Genes (9): ARHGAP32, ARMCX5, BLTP2, BNIP2, BRCA2, DNAJB1, EIF4E, HSPA12A, MYO16

Column: Table_4.XLSX-ASD-related_risk-Unnamed_47
Caption: (Voineagu et al., 2011; Werling et al., 2016; Figure 2A, Supplementary Figure 3, and **Supplementary Table 4**)  Click here for additional data file
Genes (9): ASMT, CXCL16, EN2, FBXW7, KIF21A, LYN, PREX2, TESC, TSPOAP1

Column: Table_4.XLSX-ASD-related_risk-Unnamed_48
Caption: (Voineagu et al., 2011; Werling et al., 2016; Figure 2A, Supplementary Figure 3, and **Supplementary Table 4**)  Click here for additional data file
Genes (9): ARAP2, ASTN2, CDC42EP4, CEBPD, CHRM1, EMSY, FBXO33, KLHDC3, NF1

Column: Table_4.XLSX-ASD-related_risk-Unnamed_49
Caption: (Voineagu et al., 2011; Werling et al., 2016; Figure 2A, Supplementary Figure 3, and **Supplementary Table 4**)  Click here for additional data file
Genes (9): BCKDK, CACNA2D3, CDKN1A, FEZF1, GPR162, IFITM2, MAP4, SPAG9, TERB2

Column: Table_4.XLSX-ASD-related_risk-Unnamed_50
Caption: (Voineagu et al., 2011; Werling et al., 2016; Figure 2A, Supplementary Figure 3, and **Supplementary Table 4**)  Click here for additional data file
Genes (9): CACNA1H, DIPK2A, DNM1, FEZF2, GPRASP2, IFITM1, SPTBN1, TNPO1, VPS13D

Column: Table_4.XLSX-ASD-related_risk-Unnamed_51
Caption: (Voineagu et al., 2011; Werling et al., 2016; Figure 2A, Supplementary Figure 3, and **Supplementary Table 4**)  Click here for additional data file
Genes (9): ANGPTL4, APOC1, C4B, CADM1, CERS6, FAM120A, FGD1, TANC2, VGF

Column: Table_4.XLSX-ASD-related_risk-Unnamed_52
Caption: (Voineagu et al., 2011; Werling et al., 2016; Figure 2A, Supplementary Figure 3, and **Supplementary Table 4**)  Click here for additional data file
Genes (9): ABLIM2, ACOT7, ANXA2, CA6, CAMTA1, FHIT, HSPA1A, R3HDM1, ZC3H4

Column: Table_4.XLSX-ASD-related_risk-Unnamed_53
Caption: (Voineagu et al., 2011; Werling et al., 2016; Figure 2A, Supplementary Figure 3, and **Supplementary Table 4**)  Click here for additional data file
Genes (9): ADPRHL1, APBB1, ARID1B, CACNA1C, CD38, CFLAR, EXOG, FMR1, GLS

Column: Table_4.XLSX-ASD-related_risk-Unnamed_54
Caption: (Voineagu et al., 2011; Werling et al., 2016; Figure 2A, Supplementary Figure 3, and **Supplementary Table 4**)  Click here for additional data file
Genes (9): ARVCF, CACNA1D, CDKL5, FOXG1, IFITM3, KCNS1, RAB37, SERTAD1, SLC4A8

Column: Table_4.XLSX-ASD-related_risk-Unnamed_55
Caption: (Voineagu et al., 2011; Werling et al., 2016; Figure 2A, Supplementary Figure 3, and **Supplementary Table 4**)  Click here for additional data file
Genes (9): ATP1A1, CACNA1E, EMP1, EXT1, FGF9, FHIP1B, FOXP1, IL18BP, USP5

Column: Table_4.XLSX-ASD-related_risk-Unnamed_56
Caption: (Voineagu et al., 2011; Werling et al., 2016; Figure 2A, Supplementary Figure 3, and **Supplementary Table 4**)  Click here for additional data file
Genes (9): ADCY5, ADCYAP1, ALDH4A1, ATP1B1, CACNA1F, FOXP2, KIF1B, MCL1, STEAP2

Column: Table_4.XLSX-ASD-related_risk-Unnamed_57
Caption: (Voineagu et al., 2011; Werling et al., 2016; Figure 2A, Supplementary Figure 3, and **Supplementary Table 4**)  Click here for additional data file
Genes (9): ADGRB1, AFF2, ATP9A, CACNA1G, EMX2, FTSJ1, JUN, RCAN2, SVOP

Column: Table_4.XLSX-ASD-related_risk-Unnamed_58
Caption: (Voineagu et al., 2011; Werling et al., 2016; Figure 2A, Supplementary Figure 3, and **Supplementary Table 4**)  Click here for additional data file
Genes (9): ANTXR1, CACNA1H, CARHSP1, CDC42BPB, CREBBP, CYFIP2, GABRA4, LPCAT4, NAA80

Column: Table_4.XLSX-ASD-related_risk-Unnamed_59
Caption: (Voineagu et al., 2011; Werling et al., 2016; Figure 2A, Supplementary Figure 3, and **Supplementary Table 4**)  Click here for additional data file
Genes (9): CACNA1I, CTNNA3, DSCAML1, GABRA5, PAK1, PUM2, SAP30L, SEMA3A, SOX4

Column: Table_4.XLSX-ASD-related_risk-Unnamed_60
Caption: (Voineagu et al., 2011; Werling et al., 2016; Figure 2A, Supplementary Figure 3, and **Supplementary Table 4**)  Click here for additional data file
Genes (9): BAIAP2L2, CACNA2D3, DDX53, FAM91A1, GABRB1, NHERF1, PIN1, S100A10, ZFR

Column: Table_4.XLSX-ASD-related_risk-Unnamed_61
Caption: (Voineagu et al., 2011; Werling et al., 2016; Figure 2A, Supplementary Figure 3, and **Supplementary Table 4**)  Click here for additional data file
Genes (9): CACNB2, DEPDC5, GABRB3, GGA3, GNS, HIVEP3, IGFBP7, NAP1L5, RC3H2

Column: Table_4.XLSX-ASD-related_risk-Unnamed_62
Caption: (Voineagu et al., 2011; Werling et al., 2016; Figure 2A, Supplementary Figure 3, and **Supplementary Table 4**)  Click here for additional data file
Genes (9): CADM1, DYNC1H1, GABRG3, LMTK3, MYOZ3, RASGRF1, STAT4, TAGLN2, XAF1

Column: Table_4.XLSX-ASD-related_risk-Unnamed_63
Caption: (Voineagu et al., 2011; Werling et al., 2016; Figure 2A, Supplementary Figure 3, and **Supplementary Table 4**)  Click here for additional data file
Genes (9): CADPS2, CDK17, EBF3, GAD1, NBPF20, NRXN1, PNKD, RAB6B, TRIM47

Column: Table_4.XLSX-ASD-related_risk-Unnamed_64
Caption: (Voineagu et al., 2011; Werling et al., 2016; Figure 2A, Supplementary Figure 3, and **Supplementary Table 4**)  Click here for additional data file
Genes (9): ACOX1, CAMK4, EP300, GAMT, KYAT3, PINK1, PSD, SSX2IP, YBX1

Column: Table_4.XLSX-ASD-related_risk-Unnamed_65
Caption: (Voineagu et al., 2011; Werling et al., 2016; Figure 2A, Supplementary Figure 3, and **Supplementary Table 4**)  Click here for additional data file
Genes (9): CAPN12, FABP3, GABRD, GNG5, GRIA3, PTTG1IP, RELL2, SHANK2, WNK1

Column: Table_4.XLSX-ASD-related_risk-Unnamed_66
Caption: (Voineagu et al., 2011; Werling et al., 2016; Figure 2A, Supplementary Figure 3, and **Supplementary Table 4**)  Click here for additional data file
Genes (9): ARMC8, CAPRIN1, FABP5, GRIK2, HPS6, IGFBP5, RIMBP2, SNRPG, TNRC18

Column: Table_4.XLSX-ASD-related_risk-Unnamed_67
Caption: (Voineagu et al., 2011; Werling et al., 2016; Figure 2A, Supplementary Figure 3, and **Supplementary Table 4**)  Click here for additional data file
Genes (9): FABP7, GOLM2, GRIN3B, NBPF10, NCKAP1, NME5, SLC39A10, SLC44A2, TRPM3

Column: Table_4.XLSX-ASD-related_risk-Unnamed_68
Caption: (Voineagu et al., 2011; Werling et al., 2016; Figure 2A, Supplementary Figure 3, and **Supplementary Table 4**)  Click here for additional data file
Genes (9): AFF4, ARRDC4, CC2D1A, GRPR, RHBDF2, STAT4, TNK2, UBE2O, UBR3

Column: Table_4.XLSX-ASD-related_risk-Unnamed_69
Caption: (Voineagu et al., 2011; Werling et al., 2016; Figure 2A, Supplementary Figure 3, and **Supplementary Table 4**)  Click here for additional data file
Genes (9): AGBL4, ATRNL1, BICDL1, C1QTNF1, DNMT3A, GSTM1, KIF17, MON2, VAMP8

Column: Table_4.XLSX-ASD-related_risk-Unnamed_70
Caption: (Voineagu et al., 2011; Werling et al., 2016; Figure 2A, Supplementary Figure 3, and **Supplementary Table 4**)  Click here for additional data file
Genes (9): ANKRD11, CAMK2B, CCDC88C, ELMO2, GBP2, HLA-DRB1, RGS2, SLC25A12, SRCAP

Column: Table_4.XLSX-ASD-related_risk-Unnamed_71
Caption: (Voineagu et al., 2011; Werling et al., 2016; Figure 2A, Supplementary Figure 3, and **Supplementary Table 4**)  Click here for additional data file
Genes (9): BRCA2, CCDC91, EPN1, GPS2, HOXA1, KMT5B, NCALD, PSMB8, RPS15A

Column: Table_4.XLSX-ASD-related_risk-Unnamed_72
Caption: (Voineagu et al., 2011; Werling et al., 2016; Figure 2A, Supplementary Figure 3, and **Supplementary Table 4**)  Click here for additional data file
Genes (9): BRD4, CCDC50, CCT4, HIPK2, HRAS, NEURL4, PHF3, TAP1, TOX

Column: Table_4.XLSX-ASD-related_risk-Unnamed_73
Caption: (Voineagu et al., 2011; Werling et al., 2016; Figure 2A, Supplementary Figure 3, and **Supplementary Table 4**)  Click here for additional data file
Genes (9): AP3D1, BAG3, BST1, CAND2, CDC42BPB, EYA2, IGF2, SETD2, SHD

Column: Table_4.XLSX-ASD-related_risk-Unnamed_74
Caption: (Voineagu et al., 2011; Werling et al., 2016; Figure 2A, Supplementary Figure 3, and **Supplementary Table 4**)  Click here for additional data file
Genes (9): BRCA1, BTAF1, CDH10, IL1RAPL1, IPO5, ME3, MKNK2, NDFIP1, TGFBR3

Column: Table_4.XLSX-ASD-related_risk-Unnamed_75
Caption: (Voineagu et al., 2011; Werling et al., 2016; Figure 2A, Supplementary Figure 3, and **Supplementary Table 4**)  Click here for additional data file
Genes (9): ACAA2, ADGRG1, C12orf57, CBLN2, CDH22, CHD1, IMMP2L, IQSEC1, SPEN

Column: Table_4.XLSX-ASD-related_risk-Unnamed_76
Caption: (Voineagu et al., 2011; Werling et al., 2016; Figure 2A, Supplementary Figure 3, and **Supplementary Table 4**)  Click here for additional data file
Genes (9): CACNA1A, CDH8, DIP2B, EXTL2, HMG20B, IQSEC2, KAT6A, MRPS2, NDRG2

Column: Table_4.XLSX-ASD-related_risk-Unnamed_77
Caption: (Voineagu et al., 2011; Werling et al., 2016; Figure 2A, Supplementary Figure 3, and **Supplementary Table 4**)  Click here for additional data file
Genes (9): CACNA1C, CDH9, FBXL15, FTL, GABRG2, ITGB3, MSL2, NGEF, SLC16A3

Column: Table_4.XLSX-ASD-related_risk-Unnamed_78
Caption: (Voineagu et al., 2011; Werling et al., 2016; Figure 2A, Supplementary Figure 3, and **Supplementary Table 4**)  Click here for additional data file
Genes (9): ATG2B, BAZ2B, CC2D1A, CCNG1, CDKL5, KCND2, NUDCD3, SCN1B, VHL

Column: Table_4.XLSX-ASD-related_risk-Unnamed_79
Caption: (Voineagu et al., 2011; Werling et al., 2016; Figure 2A, Supplementary Figure 3, and **Supplementary Table 4**)  Click here for additional data file
Genes (9): ARFGEF1, BRWD1, CDH11, CEP41, CPLX1, DFFA, KCNMA1, NPTX1, SLC16A3

Column: Table_4.XLSX-ASD-related_risk-Unnamed_80
Caption: (Voineagu et al., 2011; Werling et al., 2016; Figure 2A, Supplementary Figure 3, and **Supplementary Table 4**)  Click here for additional data file
Genes (9): CACNB1, CBX4, CD14, CGNL1, CMIP, DIRAS1, EPHB6, KDM5C, NFE2L2

Column: Table_4.XLSX-ASD-related_risk-Unnamed_81
Caption: (Voineagu et al., 2011; Werling et al., 2016; Figure 2A, Supplementary Figure 3, and **Supplementary Table 4**)  Click here for additional data file
Genes (9): ANXA2, BLTP2, CHD2, CYFIP1, KAT2B, PTTG1IP, SLC39A3, TARBP1, TRO

Column: Table_4.XLSX-ASD-related_risk-Unnamed_82
Caption: (Voineagu et al., 2011; Werling et al., 2016; Figure 2A, Supplementary Figure 3, and **Supplementary Table 4**)  Click here for additional data file
Genes (9): BAIAP2, CHD7, DEAF1, DYNLT1, EHD4, KRAS, MPHOSPH8, SYT1, TUBGCP5

Column: Table_4.XLSX-ASD-related_risk-Unnamed_83
Caption: (Voineagu et al., 2011; Werling et al., 2016; Figure 2A, Supplementary Figure 3, and **Supplementary Table 4**)  Click here for additional data file
Genes (9): CHD8, CLCN6, DMD, DPYSL3, L1CAM, NAV3, NMNAT2, PARP4, PHF21A

Column: Table_4.XLSX-ASD-related_risk-Unnamed_84
Caption: (Voineagu et al., 2011; Werling et al., 2016; Figure 2A, Supplementary Figure 3, and **Supplementary Table 4**)  Click here for additional data file
Genes (9): CAMK1G, CHKB, COMMD2, DOCK10, GABRG2, HDAC4, LRFN5, PHF7, TEAD2

Column: Table_4.XLSX-ASD-related_risk-Unnamed_85
Caption: (Voineagu et al., 2011; Werling et al., 2016; Figure 2A, Supplementary Figure 3, and **Supplementary Table 4**)  Click here for additional data file
Genes (9): CHRNA7, DHRS3, DPP6, ITPR1, LRP1, PFKP, PPP2R5B, RAI1, SAR1B

Column: Table_4.XLSX-ASD-related_risk-Unnamed_86
Caption: (Voineagu et al., 2011; Werling et al., 2016; Figure 2A, Supplementary Figure 3, and **Supplementary Table 4**)  Click here for additional data file
Genes (9): BTG1, CIB2, CNN3, EHMT1, FGF9, MACROD2, MAST4, ZMYND11, ZNF25

Column: Table_4.XLSX-ASD-related_risk-Unnamed_87
Caption: (Voineagu et al., 2011; Werling et al., 2016; Figure 2A, Supplementary Figure 3, and **Supplementary Table 4**)  Click here for additional data file
Genes (9): APC, BTG3, CLN8, CPT2, CTCF, MAOA, NEDD4, PLCL2, STEAP2

Column: Table_4.XLSX-ASD-related_risk-Unnamed_88
Caption: (Voineagu et al., 2011; Werling et al., 2016; Figure 2A, Supplementary Figure 3, and **Supplementary Table 4**)  Click here for additional data file
Genes (9): ARHGAP24, CLTCL1, DDAH2, FBXO11, INA, MAP2K1, NGEF, RPS2, SPTB

Column: Table_4.XLSX-ASD-related_risk-Unnamed_89
Caption: (Voineagu et al., 2011; Werling et al., 2016; Figure 2A, Supplementary Figure 3, and **Supplementary Table 4**)  Click here for additional data file
Genes (8): ADARB1, ARX, CNR1, ICA1, MAPK1, NDST1, PAFAH1B2, S1PR1

Column: Table_4.XLSX-ASD-related_risk-Unnamed_90
Caption: (Voineagu et al., 2011; Werling et al., 2016; Figure 2A, Supplementary Figure 3, and **Supplementary Table 4**)  Click here for additional data file
Genes (8): ADD3, CNTN4, ELAVL4, ESR1, MAP4K4, MAPK3, OSBPL3, SETBP1

Column: Table_4.XLSX-ASD-related_risk-Unnamed_91
Caption: (Voineagu et al., 2011; Werling et al., 2016; Figure 2A, Supplementary Figure 3, and **Supplementary Table 4**)  Click here for additional data file
Genes (8): CLIC1, CNTN5, ESR2, MARK1, PVALB, SLC17A7, SPEG, ZFYVE26

Column: Table_4.XLSX-ASD-related_risk-Unnamed_92
Caption: (Voineagu et al., 2011; Werling et al., 2016; Figure 2A, Supplementary Figure 3, and **Supplementary Table 4**)  Click here for additional data file
Genes (8): AFF4, ANKRD29, ASH1L, BCL11A, CNTN6, MBD5, PRDM2, TMEM51

Column: Table_4.XLSX-ASD-related_risk-Unnamed_93
Caption: (Voineagu et al., 2011; Werling et al., 2016; Figure 2A, Supplementary Figure 3, and **Supplementary Table 4**)  Click here for additional data file
Genes (8): ASXL3, BTAF1, CNTNAP2, CRMP1, LRRC32, MECP2, PCSK1, SRGAP3

Column: Table_4.XLSX-ASD-related_risk-Unnamed_94
Caption: (Voineagu et al., 2011; Werling et al., 2016; Figure 2A, Supplementary Figure 3, and **Supplementary Table 4**)  Click here for additional data file
Genes (8): CACNB2, CASP8AP2, CNTNAP4, ENTPD3, FCGRT, FRY, MED12, ZNF385B

Column: Table_4.XLSX-ASD-related_risk-Unnamed_95
Caption: (Voineagu et al., 2011; Werling et al., 2016; Figure 2A, Supplementary Figure 3, and **Supplementary Table 4**)  Click here for additional data file
Genes (8): ATPAF1, CASK, CNOT3, CNTNAP5, HAPLN4, MEF2C, NSF, RRAS

Column: Table_4.XLSX-ASD-related_risk-Unnamed_96
Caption: (Voineagu et al., 2011; Werling et al., 2016; Figure 2A, Supplementary Figure 3, and **Supplementary Table 4**)  Click here for additional data file
Genes (8): AP2A1, CHD1, CLASP1, CSDE1, CTCF, HIBADH, MEGF11, PELI3

Column: Table_4.XLSX-ASD-related_risk-Unnamed_97
Caption: (Voineagu et al., 2011; Werling et al., 2016; Figure 2A, Supplementary Figure 3, and **Supplementary Table 4**)  Click here for additional data file
Genes (8): CHD2, CSTF2T, CTNNA3, CYP4X1, MET, MOB3C, NAPB, PPP2R2C

Column: Table_4.XLSX-ASD-related_risk-Unnamed_98
Caption: (Voineagu et al., 2011; Werling et al., 2016; Figure 2A, Supplementary Figure 3, and **Supplementary Table 4**)  Click here for additional data file
Genes (8): CHD7, CLSTN1, CTNNB1, CTTNBP2, DPP8, MID1, RAB37, SAR1B

Column: Table_4.XLSX-ASD-related_risk-Unnamed_99
Caption: (Voineagu et al., 2011; Werling et al., 2016; Figure 2A, Supplementary Figure 3, and **Supplementary Table 4**)  Click here for additional data file
Genes (8): CHD8, CTNND2, CUL3, GAD1, JAM2, KCNQ2, MKKS, MYOZ3

Column: Table_4.XLSX-ASD-related_risk-Unnamed_100
Caption: (Voineagu et al., 2011; Werling et al., 2016; Figure 2A, Supplementary Figure 3, and **Supplementary Table 4**)  Click here for additional data file
Genes (8): ABAT, APBA2, CTTNBP2, DHX29, EIF4G3, NDP, NSF, PTBP1
